Paper: PMC11193202 (part 1 of 2)
Source: Rummagene, which extracts columns of genes from supplementary tables. Genes are given as human symbols even where the study used another organism, and not in the table's order.

Column: 13195_2024_1492_MOESM13_ESM.xlsx-15-18_mo_F_3xTg-AD_vs_WT-2000-2023_QIAGEN_All_rights_reserved
Genes (1176): ATP2B2 RORA IZUMO1R NSD2 STK11 SMARCA5 AKIRIN2 HMG20A MAPK8IP1 PDGFRA CX3CL1 KRIT1 PELP1 CASZ1 THY1 BID S100A8 UBA6 RPS6KA5 HRAS PTGS1 RGS4 IRS1 UNC45A ARRB2 IL2 AK1 DERL1 AHNAK TRH FADD ANGPT2 RBM24 USP22 EGR1 SLC2A11 TEX11 NOX1 NKX2-1 GPX6 GPR34 LMNA PTX3 HNRNPU NTRK2 FEZF2 BMP10 TERT RNF14 HBEGF SOCS1 KIFAP3 TGFB3 VIPR2 TAL1 CCK CCN1 AGTR1 GPR174 ARHGEF25 CLOCK POLR2A URGCP PPP3CA SERPINA6 REL CCDC62 FNIP1 SOX11 WDTC1 HS6ST1 SIX2 TWIST2 NCOR2 LEP IL4 SOX9 INHA CCNA1 FN1 TNK2 PRL BRD2 TEAD1 IGF2R TCF20 SLC17A6 SMAD4 ALK FASTKD4 ZNF106 RAB4A CTCF BTG2 TREM1 PPARD GDF2 CALCOCO1 PRKAA2 PSMB11 MZF1 ARHGEF1 AMBRA1 TFAP2C CHRNA4 PTCH1 GRP GABARAPL2 STK40 DAB2 QKI DHX9 IL1A FGFR3 TRPV4 MDGA2 H1-6 ZNF429 RELB UQCC3 MAPT PPM1B IFNB1 TPH1 SLC2A12 NRAS ST8SIA1 F2R EIF2S1 ZNF665 IGFBP2 CSNK2A1 KLF6 IL10 RARG NMB LIF KIF22 NEUROD1 SRSF3 SALL4 CBLC TFE3 MAP3K10 PPIF YY2 CDK9 MYB VASH2 HMGA1 RTN4RL2 ERBB3 FAF2 PRKCZ RND3 CD247 GATA1 GAMT DLGAP3 MYF6 MST1R IGFBP7 EZH2 MKNK1 TIAM1 MAPK14 ITPR2 TFRC BMP2 ZFP36L2 RBL1 BORCS8-MEF2B SDC4 DIO2 KLHL2 TEAD2 CDK5R1 KDR EBF1 WNT3 SERPINE1 ETV5 ADAM10 HDAC3 S1PR4 FANCC PTGER4 FOXO1 ILF3 ACTC1 GATA2 SYK EIF2A ZNF24 LDB1 SUMO2 FZD5 REST NOS2 TCF12 NAB2 SIM1 VDR ADAMTS13 DMD EPHA2 DACH1 CDK11B IL1B EHHADH WNK1 IGF2 ST6GALNAC1 SLC6A4 ALDH2 TH CDKN1A PNPLA8 GCLC IRF3 PHIP DYSF PRKCE FOXO4 FGF2 CPT1B MYRF RAB3B DSCAM ADRA1D EHMT1 CYP2C9 IRF8 RNF7 RBM20 APOA1 STIM1 SELENOT PTTG1IP MMP9 CACNA1C M6PR CREB1 MNT SP3 OGT PSEN2 LCN2 ARHGEF17 SP1 EPO NUCLEOLIN CAV2 GNA12 FGF9 MTOR WNT7B MYBL2 RAB5B ANXA1 GTF2IRD1 CCDC47 TAB1 PLN RASSF8 KITLG BHLHA15 ALOX12 TGFB1 IL3 NMU RPS6KA4 CDK3 RAP1GAP TMEM184A RAC1 ZMIZ2 CSK GABARAP SMAD1 MAG TWF2 GPHA2 LAMA4 MMP14 SEMA3D SIAH1 BMAL1 CHD4 CEBPD RUNX1 ASB9 ERBB4 ANGPTL6 TSHB MAP2K1 EWSR1 NFIC PLAUR PTPN9 MAT2B SAMSN1 RRP15 HOXA7 DIO3 SOD1 LCK MAPK3 PSEN1 DLX4 ADGRE2 SCN1B NBEAL2 IRS2 SAG APLN NLGN1 ZNF282 NGF RPL9 TSHZ3 ACKR2 CXCL12 DRD2 ZNF91 TP73 CLIC4 CSF1 MUC1 USF1 IRF9 JUND EMC2 CTNNBIP1 GSTK1 CHUK PRNP RAB7A CASR NREP KLF2 IFNL1 MAPK8 RACK1 SOX1 TCF7L2 PPY ADCY2 TCF7L1 PIK3R1 CGA NSD3 TET1 SAFB KCND2 SPNS2 MEF2C FABP5 GFRA1 ZNF43 E2F1 ANKS1A IGF1R KLF3 GON4L FLCN FANCD2 AREG MEF2D WNT1 SERTAD1 FOXA2 L2HGDH CD40 DPF2 ATE1 HDAC8 GNAS RNF5 SREBF1 SPMAP1 PXDN ADRB3 SPTBN1 CTSB CHD8 CDK6 PTPRU NCOA1 GAS2L3 SNRPD1 NFIX KAT5 TFAP2A CREBBP KCNJ2 DPAGT1 JUN PPARA KLF11 POU2F2 SUFU ATF4 ESRRA CYP27B1 HNRNPA1 RNF31 PIAS1 VCAN SLITRK2 ADCYAP1 SPI1 HEMK2 SSTR2 NRG1 SNAI1 SOX2 EGFR TUBB4A FOXC2 CYFIP1 OAT MYC NR5A2 CSF1R PIK3C2A TNFSF13B AXIN1 RTN4 CSF2RB CHRM1 EDN1 ANTXR2 BHLHE40 CD38 NBR1 SOX3 KNG1 SCNN1A STX2 AKR1C3 RBPJ MAPK9 CREM CDH11 ATF7 RYR1 AGT HIF1A GSE1 PTTG1 MYCN IL6ST HIPK2 HNRNPA2B1 FTO VEGFD PREX1 PNPT1 CXCL8 CBL TEAD4 TP53 NME1 B4GALNT1 NCAM1 USP35 PDE6B CDH2 GPI NDUFAF3 SRC CTSG GLUL IL11 FRMPD1 F7 LDHB ATOX1 TSC2 SRF SIX5 MXI1 CEACAM1 CDH13 ATP6V1C2 MAPK1 CDH3 CUL7 GTPBP4 SLC2A1 TARDBP CERS4 NFYA IKZF1 DAB2IP PIWIL4 STAG2 LRBA EIF4G2 NTRK1 PRKAA1 ATN1 ANXA11 SOX4 RAI14 SLC15A4 WNT5A MAP3K1 OMA1 CFTR EIF2B5 CTF1 MAFA HTATIP2 UBA1 TWIST1 NSUN6 NDUFV1 ATF1 GATA4 IFITM3 GAST CERS5 DUSP4 ZNF140 SCN7A ID4 CSF2RA CCT7 AGTRAP LTB4R MKRN1 PDGFC UCHL1 KDM1A ADCYAP1R1 CAPN3 ATM RNASEH2B PRELP SLC9A3 ELANE WFS1 LRP1 ACVR1C FLT3 SP100 YAP1 H2AX APCS XRCC5 IL36G ACOT8 BRAF TWF1 SMAD3 EXTL2 HTT POLE2 GRIN3A NPR1 SCO2 BCL2 HGS EMC6 DACT1 CCDC12 HAVCR1 MAPK11 APP ZMYND10 S100B NOCT ID3 THRB ACHE SEMA5A REN ADAP1 CDKN2A CEBPB TBL1X OLR1 DDB1 MYD88 BCL6 FZD10 FZD7 MPP3 FBLN2 IGF1 WNT3A CFD GRN BRD4 RYBP CSF2 PPARGC1B RXRB MED16 JAK1 PRKCD IL15 GPLD1 FOXP3 RPLP0 SDCBP PSMA2 IDO1 MECP2 INS IKBKB KDM5A C3 PRELID1 ERBB2 ZNF254 GTF2I LDLR KCNJ9 GPR39 CDK5R2 TGFBR2 BTNL2 PRDM4 VHL HSD17B4 TFAP2B NFAT5 RAB27B ALOX15 TRPC1 TNFSF11 TRIM24 MEMO1 IL5 ZG16B CCL20 PSMC4 NACA TSC1 CSF3 DDX17 MEF2A CDCP1 GPC6 RORC CD40LG STAT6 IL33 GH1 STAT3 PTPRCAP TIMP3 CD44 PARP14 ELMO1 SATB1 NOTCH1 RXRA NOX4 CHIT1 CDK8 AGAP2 CDK19 CDHR1 PKM SLC6A3 ZBTB10 SUMO3 PDGFD CLK1 SPIC MAP3K5 RET ZBTB16 ZNF85 ELK3 GNA13 PTGFR EPHB1 MED13 BDNF CHRNA5 TFEB DKC1 RETNLB DDX5 EIF4E PRKDC GPR37 ZBTB48 NEDD9 DLGAP1 MYCL BAG1 CDC14B CCT4 POLR2M C5AR1 HOXB7 TRIM21 TOB2 RNF187 COMT RAF1 PDX1 DKK4 ANXA2 HOXA9 SNCA RELA WNT5B ZIC2 PIK3CG SOAT1 GNB1 A1BG SORL1 CEBPE CCT2 PSMD9 SLC1A2 GAN HRG FGF1 SCN1A SOD2 MTDH LMNB1 BMX SEMA3F TET2 VGF FANK1 NONO ALS2 IFT20 HSF1 COL18A1 CAPN6 GMNN MET POMC TAC1 APBB3 NR3C2 PAX3 FOXA1 ZNF708 TFPI2 ZNF503 BCAR1 S100A14 IKZF3 C1QL1 ARHGDIA AHR FUS DNAJA4 RPSA STAT5A HEYL DOCK1 GCH1 ARK2C BMP7 PPP3R1 OTUB1 HFE CCND2 VAV1 TCF3 GSTO1 HSP90B1 GLI3 ADRA1B GDNF CHCHD10 CAV1 CFHR3 AR INSL5 PTPRC OPN4 IRF2BP2 SLC18A3 LTBR SCD MAP2K5 WT1 PROX1 FOXC1 KSR1 JUNB PSMD14 F2 PTH MLH1 DUSP1 TGFBR1 GABARAPL1 RB1 EGR3 THRA DICER1 P2RY2 EEF1G NRG2 SYVN1 PBRM1 EEF2K EPGN PARP3 XDH PXN NCOA5 STAT1 SIRT1 ASAH1 MAPK7 PIWIL2 PAX7 PPARG GFI1 GNE CXXC4 ABL1 ARID1B NKX2-5 ANTXR1 KDM5B IL11RA PER2 EGF ALKBH5 YWHAB CD28 BRCA1 FDX1 APEX1 HGF GNAI2 NRF1 EFEMP1 RIN3 ITGA5 PHF21A MRTFB CITED2 ATP1A2 TCL1A GLI2 RING1 LBP ID2 NR3C1 EIF5A2 AGER SULF2 ST8SIA4 MIF CMTM3 TBK1 LIPE FOXO3 CNTF SST NR2E1 NAA10 EVA1C EBI3 PPARGC1A GPHB5 MRTFA NF1 NPVF HNF4A SFMBT1 ADIPOQ CFI FOS SLC6A2 IPMK TAX1BP3 PAFAH1B1 MYO6 ADORA2A POLG2 CX3CR1 FGF19 OSM RFX4 HDAC4 ADARB1 ESR1 VAV3 CERS2 CYP1B1 S100A12 IKBKG ADGRF5 LRP6 FGFR2 A2M TRIM37 MAP4K4 NFE2L2 EGR2 PAK1 PMS2 ARNT2 SIAH2 TDO2 AKR1B1 FOSL1 FAS GOPC RASAL2 CSTB RUNX3 FBXL17 CSF3R LGALS1 SBDS AIP NUDT6 TP63 SCAP PFKP TFAP4 CELA3B PRKCI NCSTN PTGS2 TGFBRAP1 ERCC6 RANBP9 FAM120B FBXO8 OSMR STAMBPL1 SELP SHH MUC3A DLX1 PRRX1 F10 MAFB SLC39A4 DNMT3B ETS2 MYOD1 ELK1 STAR ADAR EHD4 KLF4 TNFRSF14 KAT2A S1PR2 LRPAP1 BPIFB1 AVP SMARCD1 ZNF528 RACGAP1 CD99 PML F2RL1 SENP1 PTPN11 GCG PDGFB STK24 FKBP10 GCLM YY1 ADRA1A DSCAML1 FGF14 PRKAG3 TLR3 MTO1 INSIG1 PLAC1 SMYD3 BLACAT1 APOE PHACTR1 ZNF431 SPOCK1 CHKB C1QA KIT AKR1B10 ZKSCAN3 TBPL1 NOP2 PSMD6 BRIP1 NCK1 OGA USF2 HADH NR1H3 PER1 SIX1 IL13 SMAD2 EPAS1 NFKB1 KRAS S100A9 IL9 LEF1 ELOVL3 SUB1 RASSF1 USP48 TICAM1 MYOC NEUROG1 GNA15 PENK FAAH CLEC12A IFNG ZC3H11A CCNDBP1 SH2D5 NEO1 FBXL5 DDI2 SKIC2 IFNA2 NDRG3 CLDN1 HSD11B1 IL17A TXN2 NPC1 CD164 GHRHR CNTNAP2 PTEN TFF2 BCL11B LMO2 ATF2 CYP2E1 ACBD3 EHD1 KDM4D SETBP1 FMR1 CDC14A NFATC1 PES1 KCNJ12 FFAR3 SPRY2 NKX3-1 CYP19A1 MITF NSRP1 INSR EPOR NPM1 PTPN6 POU5F1 BLNK CERS3 ADRA2B NFKBIA ODC1 FAM117B TTN ARF1 TPM3 TET3 CRK PTPRR SAFB2 FOLR1 SPAG6 ELK4 TREM2 ESR2 IQGAP2 DNAJC5 OPRK1 VEGFA PROC TLR4 ADARB2 SLC2A10 ITGB1 TNF MGA CCND1 ARG2 STAT4 KDM8 CDK20 PHF10 ABCB4 ZNF100 NDP PLAT PCIF1 CAPRIN1 WDR83OS SMAD5 EIF2AK3 STAT5B ZEB1 NQO1 CCR1 ARAF NGFR TNFSF10 SCGB3A2 PI16 NFASC EIF2AK4 INHBE DIS3L2 BIRC5 CALCA CNPY4 PIK3CA CAPNS1 RPRD1B JAK2 IL6 TGFB1I1 ARID1A PDLIM2 ITCH ATP5IF1 RAMP3 CLK4 GPR17 CHADL SMARCA4 CCAR2 IL21 GLI1 WWP1 SPZ1 EP300 NFKB2 CTNNB1 ZC3H12A HDAC5 CISH DNMT3A CSDE1 SFN POU2F1 AKT1 UBE2D3 ZNF426 RAB11FIP3 PROK2 PTOV1 PTPRJ S100P PAIP2 JAG1 PDPK1 NKX2-3 NDRG1 PRKCG

Column: 13195_2024_1492_MOESM13_ESM.xlsx-15-18_mo_M_3xTg-AD_vs_WT-2000-2023_QIAGEN_All_rights_reserved
Genes (1710): WNT3A CD5 TREM2 MIF MYD88 LCK B4GALNT1 FOXF1 OBP2B DRD2 FHL2 GATA1 MMP1 SGPP2 ZNF184 IGF1 APOA1 PSAT1 PIK3AP1 CHCHD10 FKBP4 PITHD1 CNOT12 MAP7 TERT TRAF6 G6PD IFNA2 SERPINA1 BACH1 SMARCA5 KRT17 EPOR SMARCA2 PAX5 S1PR4 HSPA5 SLC9A1 IL25 PKD1 PROCR STAT1 QKI NFYA POFUT1 PBX1 KLRC2 CDC14B OSBP PLG IL21 IFNA16 RETNLB S1PR2 DYNC1H1 CDC20 FCGR2A PKHD1 TLR2 SERPINB3 JAK2 RNF40 CCAR1 UPF1 SFN ENAH AMH WNT5B NKX3-1 TREX1 IKBKB PPIF FGF19 KLF3 IFNA7 FGF21 PSMD4 MAPT SUMO3 MLXIPL PTPRCAP RHOB TRIM37 VCAN RUBCN SMAD1 CD40LG LGALS12 RB1 ZAP70 UPF2 EHF LAMA2 TRAF3 GRN SPDEF WTAP IRF1 ZNF521 DIS3L2 NR0B1 FOXC2 AKR1B10 MYCN PRKCA CDKN2A FKBP10 KLF4 BRCA1 RUNX3 NFATC1 PARP1 RGS9 CERS2 PDCD1 TNFSF10 RAD21 EXT1 IGFBP3 STARD3 HAMP CHI3L1 USP18 SFTPA1 MYOD1 GPR15LG MEF2C NCF1 HNF4A MB ETV2 CYP2E1 PLAG1 ACO1 TARDBP IFNA14 ATP8A2 CSF3 SALL4 GAST TINCR KL TP73 FEV CLEC12A ASCL2 MAFB BAK1 ID2 TBK1 GKN1 IFNA21 YTHDF2 ALS2 APOE BMP2 PTGER2 SCAP PIK3C2A CORT PURA FSCN1 ADAM15 LCN2 SLC15A4 BLVRA CDK5R1 STXBP2 EHD2 PAF1 TIMP3 LDHB SYK ESRP1 L2HGDH SASH1 MTDH IFNAR1 HNRNPK NSD1 EHMT2 CALR DNAJA4 IMMT ERBB2 MAPK9 STAT5B CYP19A1 RALGAPB TSKU KEAP1 CYP4A11 PXN EIF4E ZC3H12C SOX9 NAMPT SHC1 POR IKZF2 CDK6 GATA3 PMM2 TYR FOXA2 IL32 CBX7 ANGPT1 TLR7 NPM1 CD276 PHIP ITGAM EGFL7 GHRL KIF5A MLX PFKFB2 SMPX IFNA8 COL18A1 IRAK3 TEAD3 P2RY4 MAVS RABGEF1 NLRP12 HBB CDKN2B DUSP5 RC3H2 RPL9 PPARGC1B STK24 TSHB ISCU PTPRJ IL15 ARNT2 TGFBR2 BABAM2 ABL1 ITGA5 GDF2 ILK USP7 ANGPTL3 ERCC6 STRA6 DCLK1 IL17A RPTOR LOXL2 HDAC3 FZD9 TP53BP2 B4GALT5 PRKCG EIF2S1 PIAS3 FMR1 EGLN1 KDM3A TPH1 TCF4 CD44 ACACB GSTO1 S1PR3 TGFB2 SAR1A HAS2 ABCB6 LMNB1 TEAD1 CDHR1 CUL3 SETDB1 SERPINB4 LAMA4 GAPDH KLF5 NLRP1 HLA-G ATXN3 KAT7 IL2 EXTL2 NRG4 ST8SIA1 TASL ATM IFNA5 SLC39A8 LONP1 CXCR3 TRIM14 STIM2 DNAH8 NAB2 CTSG TTC36 TG PDE6B TNPO3 NR1H4 PSEN1 GLI2 SPIB PTP4A1 RIGI FBXO42 ROCK2 PRKCE IZUMO1R TNFSF12 STK11 AQP1 PPP3CB TNFRSF1A YAP1 PDGFB CTBP1 MLLT11 HBEGF HNRNPLL SELL IRGM KDM7A MAP3K1 IQGAP2 FOXL2 HRG HEATR5B TIA1 SORCS3 FBXL5 PTPRB EFNA4 GRK3 PIK3CA TNFSF13B HEMK2 DLX4 NCOA3 PSG1 DDX5 NGEF NR1I2 CISH SPP1 PLK2 NFKBIB IL33 NEUROG1 NGLY1 RNF31 ID4 CCBE1 CX3CL1 PLIN1 PTGER4 CLK1 HOXA3 AR IL4 SLC9A9 PANX1 TCF20 LIPG MYBPC3 PLIN5 MVP NDRG1 CITED2 ALDH1A2 DOCK8 PER2 MECP2 ULK4 FDX2 ITGB1 NSD3 MAP2K2 INHA GPLD1 COMMD5 NR1I3 LHX1 MGA ZEB1 FBN1 RBPJ PAFAH1B3 SMAD4 DDX17 GSE1 SLC2A12 RNASEH2A RUNX2 CNR1 SMURF1 PER1 CDK9 CR1 FGFR4 G6PC3 CYP27B1 NEU1 SMARCB1 ADAMTS7 WFS1 SP100 SYVN1 ZEB2 ELOVL3 TEK IFNA6 CCN5 COLEC12 CXCL3 EGF AMBP FGFR3 HNF1A CTNNB1 CD40 SLC6A4 IL13 SLC40A1 SOX4 GNA15 RNF14 ZC3H12A PRKAA2 CAB39L ETV7 OSMR FUNDC1 FKBP5 PRKCZ HDAC6 ADAMTS13 BDNF VCP HMGXB4 WWTR1 RRAS2 LAMA5 SCARB1 CALCA PTK2B RPSA SSTR2 IFNB1 GABPA BRAP PFKP S100P IRF8 NBEAL2 THBS4 LTBR ITGAV INS CFTR LRRC8A OMA1 SP1 AHCY FZD4 IGL DLL4 TGFBR1 ISG15 IGF2BP1 P2RY2 DUSP1 NOSTRIN PRL SLC27A5 TLR4 MAP3K14 EEF1A2 CLEC4A CTSA SELENOP PRELP RAPGEF3 FILIP1 NPC1 TSC2 SIAH1 SKIC2 CACNA1C PARP9 TRAF5 ETV4 IL1R1 SRRM1 CDK19 GSDMB HEPH TNF RTN4 THY1 RIPK2 APC CNTF H1-6 LILRB1 PTGS2 CDH11 LRBA IL6R TCF12 CLPP STEAP3 POSTN SERPINF1 NR4A1 EIF4B CASZ1 EPHB4 CCR2 AGER RORC ESRRA CBFB IL12B GLIS2 AIM2 STXBP1 AKT1 SLC22A5 MMP8 SENP3 XDH RAB4A PPP1R15A ARNT FABP3 MSC DNASE2 NKX2-3 FAT1 MAFK RAF1 EIF4EBP1 SPARC PIWIL1 GNAS DSCAM HIF1AN PRDM1 CDC14A RCAN1 RELA MRTFA SLC22A3 GNB1 TFAP2A ADAM10 KIT DICER1 DGKE HDAC1 MRTFB NKX2-1 COP1 CPB1 NREP SELP AK1 PTH SS18 ALDH1A1 IRF2BP2 S100A9 GIP EIF2AK4 POU2F2 PIK3CG CIP2A KLK1 F10 EEIG1 OLIG2 IPMK DTX1 PRMT1 SOX7 GFI1 RASSF1 STAT6 ZDHHC7 CLDN7 ARHGAP21 SSH1 KMT2D NMU ADRA1D BTNL2 NLRP3 GLIS1 CCL11 RAC1 IL13RA2 THAP11 LEP FLT3 PI16 GPX1 CXCL12 SHH TMPRSS6 SIRT6 TNNI3 LRP8 CELA3B FOXO1 TDO2 C1QA GDF11 BCL3 ITPR2 IFNL1 IRF7 PRKCI GAS6 CCL5 ATR CD164 VPS26A ATF1 PAX3 HIC1 IL1RN PRKAG3 PTGER3 IFIT1 RAG1 FOXO3 ADGRE2 ZBTB16 CYBB JAK1 BCL2L1 PIK3R2 SIGLEC8 TAF12 PRMT5 CLPB PCYT1A PHLDA1 TMEM139 RXRB NRG1 RBM3 STX12 SBDS VHL SMAD7 SOX11 NCOA2 BMP4 SND1 GYS2 EGFR FMO3 GABARAPL1 SREBF1 FOSL1 VCAM1 SPOP CD69 GNAQ CDK11B UROS APLN CTLA4 CX3CR1 F2 CLDN5 ADAMTS12 MEMO1 AGPAT2 NCOA4 PRRX1 BAX RHOH UQCC3 PLAUR PDCL3 STUB1 MYC PTX3 ABCA4 DYRK1B SCGB1A1 STAT2 PFN1 HES3 EXO1 TRIM31 BRAF CYP4F2 TGFB1 FGF1 EMD SNAI1 MMP9 IRX5 NGFR FRS3 PSMB11 IKZF1 ALKBH5 ALOX5 SUMO2 STAG2 TNFRSF1B ODC1 SETBP1 SRC STIM1 TRADD PDPK1 GCG SMPD3 HAVCR1 YBX1 ITGB4 IL27 CLIC4 MMP11 SMAD5 SERPINA6 HIVEP1 MXD1 ACACA PCBP2 ACBD3 FLT1 BRIP1 CDK5 RBM5 DGCR8 PTN SMPD1 NOS3 DPH5 RARB BRD2 CD274 APP EPAS1 CNOT7 KRT5 SOST SCNN1A RGS11 SLC16A1 IL10 TRIM24 TBL1X CSF1 ANGPT2 FCER1A FAM3B MED1 HSF1 MAFG RETN HIF1A PTPN6 ETV3 RHO XRCC5 PPARA LDHA HMG20A ELMO1 ARHGAP35 CCR1 ZBP1 ADORA2A IFNA17 PRDM5 RNASEL FOXO6 CDH1 OSBPL8 CGAS BRD3 MYL2 CDK8 FZD10 AREG HRH3 SRD5A1 KLF6 CFHR3 ACVRL1 PIWIL4 TRAF3IP2 GABARAPL2 CTCF PLEK2 IL27RA NDUFA11 C5AR1 CLCN3 GAS2 TET2 ACAT2 SRF ZFP36 AKT2 FASLG PLD1 ZNF140 SCIN MST1R SCGB3A2 SDHB MLC1 KCNK2 STS ZIC2 MAPKAPK2 RET LRRC17 RYR1 KDM6B CREBBP ECSIT CCL2 EIF2A IKBKG MAP3K7 CLK4 HDAC8 F3 XBP1 AGTRAP CD247 EFEMP1 FOLR1 PABIR1 TRIB3 ASAH1 SQSTM1 SLC8A1 NHLH2 HIPK1 ATIC CSTB IFNL4 CXCR2 MAFA IPO5 YY1 CREB3 RGS2 STK40 CASP8 PROX1 PDGFD LYN CYB561A3 OSTM1 POU2F1 CREBZF SMG6 PTEN FGF7 HOXC6 MYOF DLK1 CAT PRDM16 PPP2CA S100A4 GAB2 SPTBN1 GLUL KAT2B NUBP1 TCIM BCL2L12 KDM5B HOXA7 TREM1 PSME3 MYADM PLAU FADD KCNJ2 SREBF2 EP300 SFMBT1 GNAI2 TLN1 FZD7 RHOJ TCL1A MAPK14 LRRFIP2 POLR2A IL5 IHH CLASP2 PLK4 SDC4 HAND1 CLEC10A TAF4B OSCAR EBF1 MAPK8 ADARB1 ICAM1 PML LLGL2 TRIM58 IL10RA ID3 MAFF IGF1R ZMYND10 FOXC1 RC3H1 ZNF106 TXN2 GABRB2 SLC4A1 MLLT3 JAG2 CHUK MYBL2 BMAL1 SOX10 LMO2 ABCC1 TBX5 CFD TRAF2 JAG1 RELL1 SLC38A5 ITGAL HSPB2 VEGFB POLG2 LAMP2 IDO1 RRAD BMP7 IFI16 SIRT1 DMD SLPI OTUD1 MEOX2 DDX4 CCNC EGR2 PNPT1 NCOR1 ZNF217 TNFSF14 COL1A1 SULT1E1 DHX9 BCOR ABCB7 ELF1 FTH1 FAHD1 DCN IL3 NRAS SART3 FOXA1 DNMT3A SLC2A1 PARP14 MAPK1 PTTG1 CEACAM1 TNFSF9 TM7SF2 PIK3R1 RGS4 ARID1A PLP2 HNRNPL PAFAH1B2 ETS2 TCF3 EDN1 BID SGK1 IRF3 NONO ATG5 TNFSF11 PLN FOXM1 MNT KLK10 CD38 CTF1 TYK2 TNK1 C9 ATXN1 UBE2I NOG CREB1 LRP1 SHARPIN CCND1 JAM2 NDP PLA2G4E MAPKAP1 SUZ12 FABP5 CCN1 PNPLA2 MACROH2A1 TFRC COL5A1 RGS10 FES GRB10 GCH1 MBD4 PTGES NPR1 NFYB AQP11 HDAC7 PA2G4 CDKL2 PROK2 SERPINE1 PFKFB3 FBXO45 CARD9 HOOK3 HCAR1 EGR1 TCF7L2 SATB1 REL COMMD1 SCN1A CHIC2 CASP4 ROR1 SOD1 METTL3 BANF1 HEY1 TYROBP MAT1A C3 LGALS3 RICTOR FAAH GPR4 RPL13A ITGB8 DGAT2 BTK ERBB3 PCSK9 PRKD1 VIP AAMDC CXCL8 IL6 AGTR1 IFNAR2 UBA1 GTF2IRD1 CLOCK HGS PKM PRKD2 GATA4 ADAM12 OPA1 MYF6 ORMDL3 CD200R1 TICAM2 RAB27A ITGA3 DYSF ELANE IL2RG PSEN2 FBXL17 HIPK2 DPAGT1 LIPE CYP27A1 RDH8 STAR CAPN3 CTNNA1 EEF1G SFTPC TAB1 NCSTN INSIG2 SLC25A10 MYO5A IL23A SIGIRR CHKB PRF1 DDB1 FH PPARG MAP2K1 MYB FGF2 BCL6 PPARGC1A AGT CSDE1 DAXX EIF5A2 USP8 INSC CARM1 FTO COMMD9 ITGB2 ANXA11 TNFAIP3 RBM20 C5 JADE2 IFIT2 EGR3 CCL20 DCAF1 CFB MMP2 TGM2 YTHDF1 CCT2 ATP5IF1 THEM6 FN1 MUC1 CCR5 PTPN11 NEIL2 KLKB1 KLF15 PIM1 ESR1 USP37 NFKB2 MEX3A SRSF1 ETV5 ANGPTL8 MZF1 RXRG PON1 LGALS1 RND3 IL9 BDKRB1 F2R STAT4 INSR ATP2B2 BSG SCARA5 ERBB4 VAV3 IRF9 PROC HSD11B1 GATA6 TEAD2 GRIN3A CD14 NRXN1 FLT3LG ROCK1 NT5E SPHK2 EIF2AK3 RECQL4 S100A8 ALOX15 IL34 CLIP1 PPP1R3G HNRNPA2B1 SMARCA4 TNFRSF8 IL22 DOT1L CAV1 CDC73 KDM1A ARHGEF2 CLEC4G CLU SEMA5A HGF TMEM165 OGT IL6ST IRF6 TRIB1 ZNF652 HRAS CTSS STING1 HMOX1 PDX1 DNAJC5 SAA1 SLC19A1 LDLR NF1 ZBTB17 GH1 H3C14 TFEC RHOA ST6GALNAC1 GLI1 IL36G NOS2 CD200 KCNJ10 SPTBN4 CALCB ZFP91 SYT11 RARA ADAM17 PGR MEF2D NOTCH1 MAP3K8 USF2 NQO1 SMAD3 VIM LEF1 PKNOX1 MET FGFR2 KDR RXRA PDGFC NGF ELP1 GPI CSF1R EZH2 SERPINC1 ITCH TRNAU1AP HDAC4 IL1A MDK SAFB USF1 SLC9A3 SUB1 EPO MFAP5 DACH1 DIO2 PF4 CEBPA SPI1 ELOVL5 FCGR2B JUNB BMP10 AHR A1BG PRKAA1 TEAD4 OPN4 CFI DAB2IP EBI3 TMTC3 CCT7 SETD2 DUSP11 DIO3 WNT5A MGP ADAR GBP1 CXCR4 CEBPB UCP1 IL18R1 MAPK7 FOXN2 MAOA SPINT2 SP3 SCD TICAM1 IL17F MEF2A ZG16B UBR5 KLF2 ABCG1 WT1 SLFN12L TLX1 CEBPE NR3C2 TRIM28 PTGS1 HADH GPR151 ITK FURIN THRA NUB1 CD47 TDP2 ELAVL1 IRF4 FXN ACOX1 ARSA CD28 NFKBIZ EIF4EBP2 COX6A2 MTOR SP110 USP22 PRNP KAT5 IFNGR1 BHMT TBXA2R ASIP CBFA2T3 C7 PRKCD IL15RA SIAH2 IGF2BP2 NR5A2 KRT80 LEPR ZNF646 SERPINB7 OSM FOS FFAR3 CSF3R POU2AF1 ETS1 IRS2 PLK1 ZNF281 SCARA3 BMPR2 DDI2 TRIM21 CASR ATG7 ZNF382 NFATC2 CLEC1B KLF11 PPIA OGA MAP2K4 KDM8 SAR1B DEPTOR MRGPRX3 CSF2 WDTC1 HECTD2 SH2B3 HIF3A RUNX1 IFITM3 ZSCAN18 ATN1 CBL IRF2 ESRRG PLCG2 ELP3 HOXA10 RORA KRAS KCNIP3 IDH2 KLF1 NOTCH3 VEGFA DDIT3 ATAD3A BNIP3L PSMC3IP CCL7 TBX21 HYAL1 PAEP ACTB NUMB IL18 IFNL3 ADRA2B TLE3 ITGB3 TFEB BIRC5 ARRB2 NOX4 KCNK9 PCYT2 BCL2 HDAC2 PPP1R14B GAN HNRNPU INSL5 NOX1 CHD4 CMTM3 FGF10 SERPINA3 E2F1 TAS1R3 EIF2AK2 IFNE NSUN6 PRODH MAP4K4 TLR3 IFNA4 EIF2B5 LBP SPRY2 NR1H3 CHD7 RACK1 PCGF2 RNASEH2B ANO1 ACKR1 LMNA THPO AHSG SRSF2 HHEX INSIG1 LPL PDCD10 WFDC1 CAV2 EPHA2 FTL NCOR2 IL17RA N4BP3 SEMA7A STEAP2 IREB2 STAT3 NEDD9 MOGAT1 MMP14 TGFA NRN1 ECM1 IFNL2 SRSF6 MKNK1 TWIST1 ATF3 FOXO4 CEBPD TSC1 NR0B2 ESR2 SOCS3 CD2 KCNK13 NFAT5 IRS1 ZNF134 FAS THRB IFNG ALDH2 BCAP31 CDKN1A SOCS1 SERPINB8 FLI1 ADRA1A MED16 FSHR RNF5 ZFPM1 COLQ HFE CDK5RAP2 NFKBIA SMAD6 STAT5A PGD BDKRB2 TMEM178A VIPR1 DNAJC15 SAMSN1 ACVR1 SRPK1 CPT1B SLC2A4 PTHLH ST13 FLCN TXNIP SMTNL1 AIRE SOAT1 POGLUT2 TP63 NR3C1 NPFF ZFPM2 NBR1 EHMT1 TMEM120A SNCA USP20 SIM1 CCT4 METTL1 DOCK1 ZNF202 OLR1 MIEF2 KLK5 PPP3CA BHLHE40 NFE2L2 CAMP C3AR1 ENG COL4A2 RIPK1 HNRNPA1 HJURP JUN TRPV4 PAGR1 MITF ZBTB10 IFIH1 NRF1 ZNF496 LECT2 ILF3 NRDE2 MAP2K3 GATA2 GPS2 ITGA9 TENM1 ATP6V1C2 NHERF1 CD70 DHCR24 ADCYAP1 ATF4 CMYA5 IL11 HMGA1 KITLG RBCK1 SOX2 F7 ADAMTSL2 GABARAP FAM117B ZDHHC2 POLDIP2 ST8SIA4 NR1H2 FUT8 IFNA10 IKZF3 DPYSL2 LIF YTHDF3 ZC3HAV1 PLA2R1 BICD2 MAP3K5 IL12A RELB SPZ1 BRD4 ACKR2 FERMT3 PLA2G2D KDM4B PRKN ADIPOQ CHADL ANXA1 CYP1A1 ABCB4 IL11RA CBX2 PHACTR1 COPS5 STC1 MOG IFNLR1 SORL1 KDM3B PDLIM2 IL17RC VLDLR TP53 FANCC ADAM21 LTB4R DPF2 SNTB1 ERN1 HTT GPR39 ACKR3 CSK IRF5 PDPN FOXP3 UBAP1 AHI1 GPR174 HOXD10 IRAK4 TLR9 FCGR1A FDXR F2RL1 MAP2K7 IFNK PPARD NEK7 DNMT3B UBE2C CCDC3 OTX2 KDM5A ETV6 EIF6 SFRP1 KRT3 NXF1 LDB1 NSD2 GNA14 GNPTAB HOXA9 SENP1 PCM1 FTMT NFKB1 VDR CRK CYP2J2 NFIC TAFAZZIN IL1B ERG CLCN5 JUND IKBKE SMO NRG2 LPIN1
